Paper: PMC12439025
Gene lists read by software from the paper's tables and supplementary files (Rummagene). Names were converted to human gene symbols, whatever the organism studied; row order is not kept.

Column: RA-015-D5RA05019G-s001.pdf-0-S3
Genes (7): RPS25 RPS15 RPS5 RPS16 RPS26 RPS29 RPS23
